Paper: PMC9428321
Gene lists read by software from the paper's tables and supplementary files (Rummagene). Names were converted to human gene symbols, whatever the organism studied; row order is not kept.

Column: fimmu-13-927474.nxml--Unnamed_3
Caption: Spearman’s correlation analyses were performed in Figures 1B, C , 2 , 4C and **Tables 2**  Correlations in PD-L1 Nuclear TranslocationP Value***0.658TRAF1BIRC3IRF2IRF4IRF5IRF7IRF8IRF9
Genes (8): IRF9, IRF5, IRF7, TRAF1, IRF4, IRF8, IRF2, BIRC3
